Source: Rummagene, which extracts columns of genes from supplementary tables. Genes are given as human symbols even where the study used another organism, and not in the table's order.

Genes (9): LPL, LEP, MDH2, GPT, TG, TRH, CD4, SLC25A5, INS
Column: fvets-09-829338.nxml--Unnamed_1
Caption: The kits information of serum biochemical indexes in this study was shown in **Table 3**  The kits information of serum biochemical indexesALTLPLMDHADPNLEPGLCINST4T3TRHGLUTCTGMDAFFA

Paper: PMC8920548
